Paper: PMC4838307
Source: Rummagene, which extracts columns of genes from supplementary tables. Genes are given as human symbols even where the study used another organism, and not in the table's order.

Column: pone.0153681.s004.xlsx-Table_S1-Unnamed_1
Caption: upregulated genes in the DCC low expression compared to the DCC high expression group (**S1 Table**)  Genes differentially expressed between DCC low and DCC high expression meningiomas.(XLSX)  Click here for additional data file
Genes (377): ABCA8, ABCC9, ABI3BP, ACBD7, ACKR3, ACTG2, ADAM12, ADAM28, ADAMTS5, ADARB1, ADGRD1, ADGRG2, ADGRL2, AEBP1, ALLC, ALPL, ANGPT1, ANGPTL1, ANXA9, APCDD1, APOD, AQP1, AR, ARHGEF35, ARHGEF5, ARID5B, ASAP3, AVPI1, B3GALT1, BAMBI, BCL2, BHLHE40, BMP5, BMP6, BOC, BRINP1, BST1, BST2, C1orf21, C5orf63, CA12, CA2, CACNA1D, CALCRL, CCDC88C, CCKAR, CCN1, CCN2, CDH23, CDK14, CEMIP2, CGNL1, CHCHD6, CHMP4C, CHRNA6, CIART, CKS2, CLEC5A, CLEC7A, CLEC9A, CLIC6, CNTFR, CNTN3, CNTN4, COCH, COL12A1, COL1A1, COL1A2, COL8A1, CORO2B, COX5B, CPE, CPNE5, CPXM1, CRISPLD1, CRYGN, CTSE, CTSF, CYP1B1, CYP4X1, CYP4Z1, DAAM2, DAPL1, DCC, DDAH1, DDIT4, DIRAS2, DMTN, DNAJC22, DOK5, DPT, DSC3, DSG1, DSG2, EBF3, EDIL3, EDN3, EEIG2, EFNB2, EGFL6, ELN, ENKUR, ENPEP, EPHA3, ERBB4, F11, FAM180A, FAM20A, FAM91A1, FANCE, FAT3, FAT4, FBLN1, FCGBP, FEZ1, FGF7, FGFR2, FHL1, FLNC, FLRT2, FMO1, FOLR1, FOSL2, FOXP2, FRAS1, FRZB, FST, GAB1, GALNT16, GAPT, GASK1A, GCNT2, GCOM1, GDF15, GFRA1, GGT5, GLCE, GPC3, GPR65, GPRC5A, GPX3, GRB10, GREB1L, GRHL1, GRIA1, GRID2, GSTM3, GSTM5, GSTT1, H2BC21, H3C6, H4C8, HCN1, HEY1, HIPK2, HLA-DQA1, HLA-DQB1, HMCN1, HMGCLL1, HOXC5, HOXC6, HP, HPR, HSPA12A, IFI44, IFI44L, IGF2BP2, IGSF21, IL33, INMT, ITGA11, ITGA2, ITGA4, ITGA9, ITGB4, ITIH2, KCNA6, KCNH5, KCNK2, KIAA1210, KIF23, KLHL14, KLKB1, LAMP5, LHCGR, LIPC, LMNTD1, LOX, LRFN5, LRIG3, LTBP1, LTBP2, MAPK4, MARVELD2, MATCAP2, MATN2, MATN3, MCAM, MCOLN3, MEDAG, MFAP4, MFGE8, MINDY4, MLPH, MME, MMP2, MMRN1, MNDA, MORC4, MPPED1, MPV17L, MSR1, MT1M, MUC4, MXRA5, MYH10, MYLK, MYLK4, MYO1A, MYO5B, NAV3, NCAM1, NCR3LG1, NEB, NID2, NIPAL3, NKD1, NNMT, NR4A3, NRG4, NTM, NTRK2, OCIAD2, OLAH, OLFM2, OLFML3, OSBPL10, OTOG, OVCH1, P2RY14, PALMD, PAPPA, PAQR5, PCDH9, PCDHB16, PCDHB9, PDE1C, PDE7B, PDGFRL, PFKFB3, PHLDA1, PI16, PIANP, PID1, PIK3R1, PLCB1, PLP1, PLPP3, PLPP4, PLS1, PLSCR4, PLVAP, PMEPA1, PODN, PODNL1, PODXL, PODXL2, PPP2R2B, PRAG1, PRKD1, PRKG1, PRKG2, PROKR1, PROM1, PTGER2, PTPN20, PXDN, PYGL, RAB27B, RAPGEF5, RASGEF1B, RASSF2, RBP4, RBPMS2, RCN3, REEP1, RGS6, RHOBTB3, RHOJ, RHPN2, RNF212, RNFT2, ROR1, RPRM, S100B, SALL4, SAMD12, SAMD5, SAMHD1, SCG2, SCHIP1, SCIN, SEL1L3, SEMA3F, SEMA6D, SERPINB10, SERPIND1, SERPINE2, SERPINF1, SERTM1, SFRP4, SGPP2, SIK1, SLC12A1, SLC16A6, SLC22A23, SLC22A8, SLC23A2, SLC27A6, SLC29A1, SLC2A5, SLC44A1, SLC44A5, SLC5A6, SLC6A1, SLC6A6, SLCO3A1, SMOC2, SNTG1, SORL1, SPMIP5, SPON1, SRPX, SSTR2, ST6GALNAC2, ST8SIA1, ST8SIA6, STEAP4, STK32A, STRA6, SVEP1, SVIL, SYTL2, TENM2, TENM4, TGFB3, TGFBI, TGM2, THBS1, TLR2, TMEM130, TMEM156, TMEM37, TMEM71, TNIK, TP53I11, TPD52L1, TRIM2, TRPC3, TRPM3, TSPAN7, TTC29, USH1C, USP48, VCAM1, VEGFA, VIT, VLDLR, VSIG2, WLS, XAF1, YPEL2, ZC2HC1C, ZFPM2, ZNF385B, ZNF385D, ZNF521

Column: pone.0153681.s006.xlsx-Table_S3-Unnamed_1
Caption: DEGs of which 94 were comparably down- and 162 upregulated in the invasive tumors (**S3 Table**)  Genes differentially expressed between brain invasive and non-invasive meningiomas.(XLSX)  Click here for additional data file
Genes (223): ABCA6, ABCG4, ABI3BP, ADAM28, ADGRF5, ADORA3, ALLC, APBB1IP, ASPN, AVPI1, B3GALT2, BCL2, BEX1, BMP6, BST1, C1orf21, C3, CA3, CACNA2D3, CADPS, CCKAR, CCSER1, CD24, CDH18, CEACAM6, CHL1, CIART, CLDN7, CLEC5A, CLTCL1, CLUL1, CNTN1, CNTN3, COL8A1, CPAMD8, CYBB, CYP3A5, CYP3A7, CYP4X1, CYP4Z1, DACH1, DCX, DDAH1, DGKB, DIPK2B, DIRAS2, DKK2, DNAJC22, DOCK10, DOCK2, EDN3, EDNRA, ELAPOR2, ELAVL3, ELMO1, ELMOD1, ENKUR, ENPEP, ESRP1, EYS, F5, FAM180A, FAM20A, FANCE, FAT4, FBN2, FCGBP, FCGR1A, FCGR2A, FCGR3A, FCN3, FGF1, FGF7, FGFR2, FLNC, FLT1, FRAS1, FRZB, FSTL5, FYB1, GABRB2, GABRG2, GALNT16, GAPT, GAS2, GCNT2, GCOM1, GGT5, GLP1R, GNAL, GPRC5A, GRHL1, GSTT2, HAVCR2, HCLS1, HEY1, HLA-DPA1, HLA-DQA2, HLA-DQB1, HMGCLL1, HPR, HSPA2, IGLON5, IL1RAP, IL1RAPL1, INA, IRF8, ITGA4, ITGA9, KCNB2, KCNH5, KCNIP4, KIF5C, KLHDC8A, KRT10, KRT6A, KRT6B, LEMD1, LOX, LRFN2, LRRC75B, MAB21L2, MARVELD2, MBOAT1, MCAM, MDGA1, MID1, MINDY4, MLLT11, MLPH, MYO1A, NCKAP1L, NDUFC2-KCTD14, NELL2, NEUROG1, NOSTRIN, NPY1R, NPY5R, NR3C2, OCIAD2, OCLN, OR2A7, OTOG, OTX2, PAPPA, PATJ, PCDH17, PCDH19, PCDHB10, PCDHB16, PCDHB9, PDGFRL, PEX5L, PIK3R1, PLVAP, PODXL, PRAG1, PRKD1, PROM1, PTPRC, RAB3D, RANBP17, RAPGEFL1, RBFOX3, RBP1, RCN3, REPS2, RERGL, RGS1, RGS22, RHOBTB3, RHOJ, RHPN2, ROR1, RPH3A, RPL22L1, SCG3, SCHIP1, SCIMP, SCN9A, SELPLG, SEMA3C, SERTM1, SEZ6, SEZ6L, SHISAL1, SLC1A2, SLC29A4, SLC2A12, SLC38A1, SLC44A5, SLCO2A1, SLIT3, SLITRK6, SORL1, SPHKAP, SPMIP5, SPP1, SRRM4, SSTR2, ST6GALNAC2, SULT1C2, SVEP1, SYNGR1, TFEC, THBS1, THRB, TLR2, TM4SF18, TMEM132C, TMEM156, TMEM37, TP53I11, TRPM3, TSPAN1, UNC79, UPK1B, USH1C, VWF, WWC1, ZC2HC1C, ZDHHC22, ZFHX4

Column: pone.0153681.s005.xlsx-Table_S2-Unnamed_1
Caption: 10 female with the four male cases resulting in a list of 43 DEGs (**S2 Table**)  Genes differentially expressed between meningiomas from female and male patients.(XLSX)  Click here for additional data file
Genes (37): APOD, ASPA, CALB2, CP, CYP1B1, DDX3Y, DOK5, EIF1AY, EPHA3, F10, KDM5D, KLRC4, KLRC4-KLRK1, LURAP1L, MAPK4, MYH10, NELL1, NLGN4Y, NRN1, PDE4D, PVALB, RELN, RPS4Y1, RTKN2, SCIN, SLC16A6, SLC38A3, SLC7A11, SPAG17, STXBP6, SVBP, TNC, TSPAN5, TXLNB, USP9Y, UTY, ZFY
